Paper: PMC10925308
Gene lists read by software from the paper's tables and supplementary files (Rummagene). Names were converted to human gene symbols, whatever the organism studied; row order is not kept.

Column: nihpp-2024.03.01.582881v1.nxml--Gene
Genes (9): CDK9, MLLT3, MLLT1, ELL2, AFF1, CXCR4, AFF4, CCNT1, PPIA

Column: nihpp-2024.03.01.582881v1.nxml--Protein
Genes (7): MLLT3, AFF1, CCNT1, ELL2, CDK9, AFF4, MLLT1
